Paper: PMC5430831
Source: Rummagene, which extracts columns of genes from supplementary tables. Genes are given as human symbols even where the study used another organism, and not in the table's order.

Column: main.nxml--Target
Caption: To perform docking studies, ten different kinases receptors (**Table 1**)  Docking energy values of PTQ derivatives on different kinase receptorsAurora-AAurora-BCHK1CHK2ERK1MNK1MNK2PIM1PKBaVEGFR1
Genes (7): CHEK2, FLT1, PIM1, MAPK3, CHEK1, MKNK1, MKNK2
